Paper: PMC10930988
Gene lists read by software from the paper's tables and supplementary files (Rummagene). Names were converted to human gene symbols, whatever the organism studied; row order is not kept.

Column: foods-13-00737.nxml-Table_3-Gene_Name
Genes (23): FAHD2A, AASS, HSPB9, TRIM63, ABHD12B, SYNPO2, HYKK, DPP7, LDHD, GSTA4, NMNAT1, MT-ND2, MYLK2, MYOZ3, CTH, TTN, AGL, AKR1E2, PGK2, CNDP2, CAPN6, COX7B, ALDH1A1
